Paper: PMC4624166
Gene lists read by software from the paper's tables and supplementary files (Rummagene). Names were converted to human gene symbols, whatever the organism studied; row order is not kept.

Column: 12885_2015_Article_1827.nxml--Gene_symbol
Genes (13): AREG CA9 CDK6 DMBT1 ODC1 PDE10A PDE4B PDE4D PTGS1 RUNX3 STC1 TGFB2 TYMS
